Gene lists read by software from the paper's tables and supplementary files (Rummagene). Names were converted to human gene symbols, whatever the organism studied; row order is not kept.

Genes (5): HOMER1, SLC1A1, SLC38A1, GRIN3A, DLG4
Column: 1755-8794-7-26.nxml--Gene_symbol
Caption: searching them on three distinct web-accessible miRNA target databases, including TargetScan, PicTar, and miRDB [1**3**]  Predicted miR-26a-5p target genes, involved in glutamate receptor signaling pathway, identified by TargetScan, MiRDB and PicTar target database search and selected by “MicroRNA Target Filter” program from IPADLG4HOMER1GRIN3ASLC1A1SLC38A1

Paper: PMC4060096
